Source: Rummagene, which extracts columns of genes from supplementary tables. Genes are given as human symbols even where the study used another organism, and not in the table's order.

Genes (5): EGFR, ERBB2, IL6, TGFA, TNF
Column: v1.xml-Table_1-Upstream_Regulator

Paper: PMC13566440
